Paper: PMC10918689
Source: Rummagene, which extracts columns of genes from supplementary tables. Genes are given as human symbols even where the study used another organism, and not in the table's order.

Column: Data_Sheet_4.XLSX-Sheet1-RefGene
Genes (25): ADGRV1 AHNAK2 ASPSCR1 ATP9A CEP170B CPAMD8 DGKH HLA-DPB1 HLA-DRB1 HSPG2 ITPR2 LAMA5 LAMC3 LRP2 MUC5B NCAN PAGE3 PASD1 PER3 STARD9 TOGARAM2 TTC3 UNC5C USF3 XRCC1
